Source: Rummagene, which extracts columns of genes from supplementary tables. Genes are given as human symbols even where the study used another organism, and not in the table's order.

Genes (14): CPNE7, LPA, GPC5, NEFL, SEMA3D, BRIP1, TOP2A, ADGRV1, TUBA4A, ALDOC, ASPM, LUZP2, CNTNAP1, BEND6
Column: fgene-11-565955.nxml--Symbol
Caption: line AD mouse models. The CFG score for the target gene was, thus, calculated (**Table 3**)  CFG score of target genesC3NCAPD2ADORA2BATP1A2CD9CTSBDAAM2EGR2GPR116GPR34GUCY1A3GUCY1B3NTRK2CCDC3CCNFCX3CR1EGR3EZH2FERMT2FGFBP3KIAA0101NEK2OLIG1TGFBITPM2APLNRBIRC5CDCA3CENPHCKS1BF3KCNJ8KIF2CRASGRP2RNASEH2ARRM2SOX11SPC24STOMTESCTOP2AAFAP1L2LHFPL3MKI67RASL12RGCCSYNM

Genes (47): OLIG1, CKS1B, GUCY1B1, RRM2, CCDC3, RASL12, CTSB, KIF2C, RNASEH2A, CX3CR1, CENPH, MKI67, C3, KCNJ8, NCAPD2, EGR3, PCLAF, SYNM, NEK2, EGR2, F3, TGFBI, LHFPL3, BIRC5, ADGRF5, AFAP1L2, GPR34, TESC, SOX11, ADORA2B, NTRK2, CDCA3, TOP2A, CCNF, RGCC, GUCY1A1, APLNR, CD9, DAAM2, TPM2, ATP1A2, STOM, SPC24, RASGRP2, FGFBP3, FERMT2, EZH2
Column: fgene-11-565955.nxml--Gene

Paper: PMC7735064
